Paper: PMC5097349
Source: Rummagene, which extracts columns of genes from supplementary tables. Genes are given as human symbols even where the study used another organism, and not in the table's order.

Column: 12883_2016_Article_734.nxml--Gene_mutations
Caption: Besiedes, some leukodystrophies which are similar to adult AxD were described below (see Table **1**)  The characteristics of common leukodystrophies in adultABCD1ARSAGALCEIF2BCSF1RLMNB1CYP27A1TREM2 DAP12NOTCH3HTRA1
Genes (8): LMNB1, ARSA, NOTCH3, ABCD1, CYP27A1, CSF1R, GALC, HTRA1
